Paper: PMC12328782
Gene lists read by software from the paper's tables and supplementary files (Rummagene). Names were converted to human gene symbols, whatever the organism studied; row order is not kept.

Column: main.nxml-Table_1-Symbol; main.nxml-Table_1-EnsemblGeneID
Genes (15): CD68, CXCL8, FOS, GAPDH, HIF1A, ICAM1, IL1A, IL1B, JUN, MYC, MYD88, NFKBIA, PTGS2, TLR2, TNF

Column: main.nxml-Table_2-Host_Gene
Genes (5): ANXA6, FNDC3B, G6PD, PICALM, STX1A
